Source: Rummagene, which extracts columns of genes from supplementary tables. Genes are given as human symbols even where the study used another organism, and not in the table's order.

Genes (80): BRAF, XPO1, AKT1, MSH2, PIK3R1, NRAS, MRE11, ARID1A, ATM, PPP2R1A, RAF1, RNF43, LOC102724594, KIT, ERBB3, MAP2K1, EGFR, BRCA2, BRCA1, MYC, MLH1, FGFR2, CDK2, AR, SMAD4, RICTOR, CDKN2A, TP53, SLX4, IDH1, SMARCB1, TSC2, SMARCA4, CCND3, NOTCH2, ESR1, NOTCH1, STK11, PTEN, FGFR3, CTNNB1, PTPN11, FANCA, NBN, FGFR1, RET, POLE, FBXW7, ATRX, MTOR, TSC1, BAP1, MET, MAX, NOTCH3, NF1, AXL, NFE2L2, ERBB2, KRAS, SPOP, PIK3CA, ATR, CDK12, CCND1, FANCI, AKT2, MDM2, PTCH1, RAD50, MSH6, CREBBP, PMS2, PIK3CB, SETD2, CDKN1B, RHEB, GNAS, RB1, CCNE1
Column: 13046_2024_3158_MOESM13_ESM.xlsx-Sheet2-Unnamed_1

Paper: PMC11414036
